Source: Rummagene, which extracts columns of genes from supplementary tables. Genes are given as human symbols even where the study used another organism, and not in the table's order.

Genes (10): COL2A1, CASP3, MMP3, IL6, BAX, BCL2, ADAMTS4, GAPDH, TNF, ACAN
Column: 12891_2024_Article_7530.nxml-Table_1-Gene

Paper: PMC11155127
